Source: Rummagene, which extracts columns of genes from supplementary tables. Genes are given as human symbols even where the study used another organism, and not in the table's order.

Genes (9): ALCAM, CDH1, CSPG4, ICAM1, ITGAV, MCAM, PDPN, PECAM1, SAV1
Column: CYTO-101-960.nxml--Marker
Caption: used in the ID7000 (Sony) to study the autofluorescence. Liver cells were depleted of Ter**1**  List of the antibodies used in this study and their specificitySAVDeadCD324CD31CD166CD140aGp38NG2Sca‐1CD146CD51CD326CD54Thy1.2

Paper: PMC9790487
